Gene lists read by software from the paper's tables and supplementary files (Rummagene). Names were converted to human gene symbols, whatever the organism studied; row order is not kept.

Genes (9): ATP5PF, BAG6, C6orf47, CLIC1, F2, F3, F5, GPANK1, PRB3
Column: Data_Sheet_1.pdf-13-Unnamed_1

Paper: PMC12067597
